Paper: PMC11623480
Source: Rummagene, which extracts columns of genes from supplementary tables. Genes are given as human symbols even where the study used another organism, and not in the table's order.

Column: pone.0313269.s005.docx-0-Code
Genes (8): C7, C6, C4A, C12orf57, C3, C9, C2, C5
